Paper: PMC6971268
Source: Rummagene, which extracts columns of genes from supplementary tables. Genes are given as human symbols even where the study used another organism, and not in the table's order.

Column: 41598_2020_Article_57506.nxml--Unnamed_0
Caption: maintain sufficient NAD+ levels that would be critical to support metabolism, as we have shown**1**  –mRNA expression of genes involved in NAD+ metabolismAFMIDHAAOIDO1IDO2KMOKYNUQPRTTDO2NMRK1NRK2NADKNADSYN1NAMPTNAPRT1NMNAT1NMNAT2NMNAT3PNPBST1CD38CD39NNMTCD73PARP1PARP2PARP3SIRT1SIRT2SIRT3SIRT4SIRT5SIRT6SIRT7TNKSTNKS2
Genes (32): CD38 ENTPD1 HAAO IDO1 IDO2 KMO KYNU NADK NADSYN1 NAMPT NAPRT NMNAT1 NMNAT2 NMNAT3 NMRK2 NNMT NT5E PARP1 PARP2 PARP3 PNP QPRT SIRT1 SIRT2 SIRT3 SIRT4 SIRT5 SIRT6 SIRT7 TDO2 TNKS TNKS2

Column: 41598_2020_Article_57506.nxml--Gene_Symbol
Genes (34): AFMID BST1 CD38 ENTPD1 HAAO IDO1 IDO2 KMO KYNU NADK NADSYN1 NAMPT NAPRT NMNAT1 NMNAT2 NMNAT3 NMRK1 NNMT NT5E PARP1 PARP2 PARP3 PNP QPRT SIRT1 SIRT2 SIRT3 SIRT4 SIRT5 SIRT6 SIRT7 TDO2 TNKS TNKS2
